Gene lists read by software from the paper's tables and supplementary files (Rummagene). Names were converted to human gene symbols, whatever the organism studied; row order is not kept.

Genes (15): CXCL8 DEFB1 EBI3 GAPDH IFNB1 IL18 RELA TLR1 TLR2 TLR3 TLR4 TLR5 TLR7 TLR8 TLR9
Column: DataSheet_1.pdf-1-Unnamed_0
Caption: (PCV2), and African swine fever (ASFV) genome (22, 23), with primers reported in the **Table S1**  Click here for additional data file

Paper: PMC10352104
